Paper: PMC12498099 (part 1 of 4)
Source: Rummagene, which extracts columns of genes from supplementary tables. Genes are given as human symbols even where the study used another organism, and not in the table's order.

Column: cd-24-0684_supplementary_table_1_suppst1.xlsx-Primary_rep1_AT_yellow-names
Genes (490): ACADM ACAT1 ACAT2 ACOT7 ACP1 ACTB ACTL6A ACTR3 ADAM9 ADK AHCY AK2 ANAPC11 ANP32E ANXA1 ANXA2 ANXA5 AOX1 AP1M2 AP1S2 AP2S1 AP3S1 APOC1 APRT ARF4 ARHGDIB ARL2 ARL6IP6 ARPC1B ARPC2 ARPC3 ARPC4 ARPC5 ASPH ATOX1 ATP5F1B ATP5F1C ATP5F1E ATP5MC1 ATP5MC2 ATP5MC3 ATP5ME ATP5MF ATP5MG ATP5MJ ATP5MK ATP5PD ATP5PF ATP6AP2 AXL BANF1 BCAP29 BCAP31 BIRC5 BOLA3 BTF3 BZW1 C11orf58 C12orf75 C19orf33 C1QBP CACYBP CALM1 CALM3 CANX CAPG CAPZA1 CAPZA2 CCDC124 CCNC CCT4 CCT7 CCT8 CD163L1 CD320 CD68 CD9 CD99 CDC42 CDC50A CENPK CENPN CENPV CENPW CENPX CEP15 CETN3 CFL1 CHCHD10 CHCHD2 CHMP5 CIAO2B CKS1B CLIC4 CMPK1 CNIH1 CNIH4 COMMD6 COMMD8 COPE COPS8 COPS9 COTL1 COX17 COX4I1 COX5A COX5B COX6A1 COX6B1 COX6C COX7A2 COX7A2L COX7B COX7C COX8A COXFA4 CSDE1 CSTB CTNNAL1 CYC1 CYCS CYRIB DAP DBI DCXR DDAH1 DDOST DDT DGUOK DLD DNAJC8 DNPH1 DRAP1 DSTN DYNLT3 EBNA1BP2 EEF1B2 EEF1D EIF2S2 EIF3E EIF3H EIF3K EIF3M EIF4EBP1 EIF4G2 EIF5A ELOB ELOC ENSA ENY2 ERH ESM1 ETFA ETHE1 FABP4 FABP5 FAU FKBP1A FSTL1 FXYD5 GCSH GDI2 GGH GHITM GLO1 GLRX3 GLUD1 GMFG GNG5 GSTO1 GSTP1 GTF2H5 GTF3C6 H2AZ1 HACD1 HAT1 HDAC2 HEXB HIBADH HIGD1A HINT1 HMGA1 HMGB1 HMGN1 HMGN2 HNRNPA1 HNRNPA2B1 HNRNPA3 HNRNPC HNRNPK HPRT1 HSBP1 HSP90AB1 HSPD1 HSPE1 IFITM2 IFITM3 IFT25 IL32 ITGB1 ITGB3BP KISS1 LAMTOR5 LAPTM4A LAPTM5 LDHB LGALS1 LSM3 LSM4 LSM5 LSM7 LYPLA1 MAD2L1 MAGOH MAP1LC3B MAP3K7CL MCFD2 MDH1 MDH2 MDK METAP2 MGST1 MGST3 MICOS10 MIF MOCS2 MSN MT2A MTCH2 MTLN MYCBP MYL12A MYL12B MYL6 MZT1 MZT2A NAA20 NAA38 NACA NAE1 NDFIP2 NDUFA1 NDUFA11 NDUFA12 NDUFA13 NDUFA2 NDUFA3 NDUFA5 NDUFA6 NDUFAB1 NDUFAF2 NDUFAF3 NDUFB1 NDUFB11 NDUFB2 NDUFB3 NDUFB4 NDUFB5 NDUFB6 NDUFB8 NDUFB9 NDUFC1 NDUFS5 NDUFS6 NEDD8 NHP2 NME1 NOP10 NPM1 NPM3 NUCLEOLIN NUDT5 NUTF2 OAZ1 OCIAD2 ORC3 OST4 OSTM1 PABPC1 PAICS PAIP2 PARK7 PBK PCBD1 PCLAF PCNP PDAP1 PDCD5 PDHA1 PDIA3 PDIA6 PEA15 PEBP1 PERP PET100 PFDN2 PFDN4 PFDN5 PFN1 PFN2 PGAM1 PGRMC1 PHB1 PKM PLAUR PLP2 PLS3 POLE4 POLR2E POLR2F POLR2G POLR2K POLR2L POLR3G POMP PPA1 PPDPF PPIA PPIB PPIH PPT1 PRDX1 PRDX2 PRDX3 PRDX4 PRDX6 PRELID1 PRKAR1A PRMT1 PRNP PROCR PRSS3 PRTFDC1 PSAT1 PSMA1 PSMA2 PSMA3 PSMA4 PSMA7 PSMB1 PSMB2 PSMB3 PSMB4 PSMB6 PSMB7 PSMD2 PSMD8 PTGES3 PTTG1 QSOX1 RAN RANBP1 RBM3 RBM8A RBX1 RCN2 RHOA RNF181 ROMO1 RPA3 RPIA RPLP0 RPLP1 RPLP2 RPSA RRM2 RSL24D1 RTN3 RUVBL1 S100A10 S100A11 S100A6 SAE1 SCOC SCP2 SDCBP SDHB SEC22B SEC61G SELENOF SELENOH SELENOT SELENOW SEM1 SEPTIN10 SEPTIN7 SERF2 SERPINE1 SF3B6 SFT2D1 SH3BGRL3 SKA2 SKP1 SLC25A3 SLC25A5 SLIRP SMS SNRNP25 SNRPB2 SNRPC SNRPD2 SNRPD3 SNRPE SNRPF SNRPG SNX3 SOD1 SPCS1 SPCS3 SPTSSA SRP14 SRP9 SSR3 STMN1 STMP1 STOML2 STRAP SUB1 SUMO1 SUMO3 SVIP TAGLN3 TALDO1 TATDN1 TBCA TBCB TCEA1 TCP1 THOC7 TK1 TMA7 TMBIM6 TMED2 TMEM106C TMEM109 TMEM123 TMEM147 TMEM14A TMEM14B TMEM167A TMEM230 TMEM256 TMEM258 TMEM38B TMSB10 TMSB4X TMX1 TOMM34 TOMM5 TOMM7 TPD52 TPI1 TPM3 TRAP1 TRMT112 TSLIG1 TSPO TUBA1B TUFM TXN TXNDC12 TXNDC17 TXNRD2 TYMS UBA52 UBE2N UBE2V2 UBL5 UCHL3 UFM1 UQCR10 UQCR11 UQCRB UQCRC2 UQCRH UQCRQ VAMP8 VBP1 VDAC1 VPS26A VPS29 VRK1 WDR83OS XRCC6 XTBD1 YBX1 YWHAE YWHAQ ZFAND1 ZWILCH

Column: cd-24-0684_supplementary_table_1_suppst1.xlsx-Primary_rep1_AT_amber-names
Genes (139): ACTN4 AGRN AHNAK ANGPTL4 ANKRD28 APLP2 ARID1B ATF4 ATN1 ATXN2 CCN1 CCNL1 CD81 CEBPB CHD3 CLSTN1 COL18A1 COL6A1 COL6A2 COL7A1 CSNK1E CST1 DCBLD2 DST DUSP6 ECE1 EGR1 ENPP1 ETS1 FASN FLNA FLNB FN1 FOS FOSB FOXK1 FRMD4A FUS FZD8 GNAS H1-10 HES1 HLA-A HMGA2 HNRNPH1 HSPA1B IER3 IER5L IGF2BP2 IGF2R IGFBP4 INTS6 ITGA10 ITGA3 ITGB1 ITPRIPL2 JUN JUNB JUND KLF6 LAMA5 LAMC1 LENG8 LPIN1 LTBP3 LTBP4 LUC7L3 MAFK MAGI1 MAP2K2 MAP4 MAP4K4 MARCKS MCL1 MDM4 METRN MGAT4B MIDN MMP14 MRC2 MYH9 N4BP2L2 NIBAN2 NKTR NPTN NRP1 NUMA1 ODF2L OGA P3H3 PAEP PHC2 PLAG1 PLEC PLXNA1 PMEPA1 PNISR PPP1R14B PSAP PYGB RANBP17 RBM26 RBM39 RICTOR SAT1 SBF2 SCD SH3BP2 SIPA1L3 SLC20A1 SLC25A37 SLC38A2 SLC4A7 SLC5A3 SON SOX4 SOX9 STC1 STX16 SYMPK SYNJ2 TFPI TIMP2 TMEM132A TMEM158 TPT1 TRIM28 TSC22D3 TXNIP UBC UGCG UPF2 USP22 VCL VMP1 WDR6 YBX3 ZMYM2 ZMYM3

Column: cd-24-0684_supplementary_table_1_suppst1.xlsx-Primary_rep1_AT_blue-names
Genes (496): AATF ACAT2 ACP1 ACTB ADISSP ADK ADRM1 AKAP12 AMD1 ANP32B ANP32E ANXA2 AP1M2 AP2S1 ARHGAP18 ARHGAP29 ARHGDIA ARHGDIB ARPC2 ARPC5L ASF1A ATP1B3 ATP5F1A ATP5F1B ATP5MC1 ATP5MC3 ATP5PB AUP1 AURKA AURKAIP1 AURKB AXL BAG2 BCL2L1 BCL2L12 BIRC5 BOLA3 BOP1 BRIX1 BTF3 BUB3 C12orf75 C1QBP CACYBP CALM2 CALM3 CAP1 CAPG CAVIN1 CCDC86 CCN1 CCN2 CCNA2 CCNB1 CCNB2 CCNC CCND1 CCT2 CCT3 CCT4 CCT5 CCT6A CCT7 CCT8 CDC123 CDC20 CDCA3 CDCA4 CDCA7L CDK1 CDK4 CDKN3 CENPF CENPN CENPU CENPV CENPW CENPX CFL1 CHCHD2 CKAP2 CKS1B CKS2 CLIC1 CLTA CNBP COPS3 COPS5 CORO1C COX7A2 CSE1L CTNNAL1 CXCL2 CXCL3 CYC1 CYCS CYRIB DAZAP1 DBI DCAF13 DCTPP1 DCUN1D5 DDX21 DDX39A DEK DEPDC1 DKC1 DKK1 DNAJC9 DNMT1 DNTTIP2 DTD1 DTYMK DUSP11 DYNC2I2 EBNA1BP2 ECI2 EEF1B2 EEF1E1 EIF1AX EIF2S1 EIF2S2 EIF3D EIF3I EIF3M EIF4A1 EIF4A3 EIF4E EIF4EBP1 EIF5 ELOC EMC6 ENO1 ERH ESAM EXOSC3 EXOSC8 EZR FABP5 FASTKD4 FBL FDPS FEN1 FKBP4 FOSL1 FUCA2 G0S2 GADD45A GCSH GDI2 GGCT GGH GLO1 GLRX3 GMNN GNL2 GNL3 GPATCH4 GPN1 GRPEL1 GRWD1 GSPT1 GTF2A2 GTF3C6 GTPBP4 GTSE1 H2AZ1 H2AZ2 H3-3B H4C3 HDAC2 HDDC2 HIGD1A HINT1 HMGA1 HMGB1 HMGB2 HMGN1 HMGN2 HMOX2 HNRNPA0 HNRNPA1 HNRNPA2B1 HNRNPAB HNRNPD HNRNPDL HNRNPF HNRNPH3 HNRNPM HNRNPR HSP90AA1 HSP90AB1 HSPA8 HSPA9 HSPD1 HSPE1 IDI1 IFRD2 ILF2 ILK IMP3 IMPDH2 ITGB1BP1 JPT1 JPT2 KHDRBS1 KIF20B KIF22 KIF23 KIF2C KIF5B KPNA2 KPNB1 KRT18 LAPTM4B LDHB LRRC59 LSM1 LSM2 LSM3 LSM4 LSM5 LSM6 LTV1 LYAR LYPLA1 MAD2L1 MAPRE1 MCM3 MCM7 MDH1 MDH2 MED30 MGST1 MKI67 MLF2 MMADHC MRTO4 MSN MT2A MTCH1 MTCH2 MTDH MYC MYEOV MYL12B MZT1 NAA20 NAA50 NACA NASP NDUFA9 NDUFAB1 NDUFAF4 NHP2 NIFK NIP7 NME1 NOL7 NOLC1 NOP16 NOP56 NOP58 NPM1 NPM3 NUCLEOLIN NUDC NUDCD1 NUDT5 NUF2 NUSAP1 NXT1 ODC1 PA2G4 PABPC1 PAICS PAK1IP1 PARK7 PARP1 PBK PCBD1 PCLAF PCMT1 PCNA PDCD2 PDCD5 PDIA6 PFN1 PGAM1 PHB1 PHB2 PHF19 PHF5A PLK1 PLP2 PNO1 PNP POLD2 POLE3 POLE4 POLR1G POLR3K POMP POP7 PPA1 PPIF PPM1G PPP1CC PPP2CA PPT1 PRC1 PRDX3 PRDX4 PRELID1 PRELID3B PRMT1 PRMT5 PRPF31 PRSS3 PSMA1 PSMA2 PSMA3 PSMA4 PSMA5 PSMA7 PSMB1 PSMB2 PSMB5 PSMB6 PSMB7 PSMC1 PSMC3 PSMC4 PSMC5 PSMD11 PSMD12 PSMD14 PSMD2 PSMD6 PSMD7 PSMD8 PSME3 PSMG1 PTGES3 PTP4A1 PTTG1 PUF60 PYCR1 PYURF RAB5C RAB5IF RABGGTB RAD21 RAD23A RAD23B RAE1 RALY RAN RANBP1 RBBP7 RBM17 RBM8A RBMX RGS10 RHEB RIC8A RNPS1 RPA3 RPF2 RPIA RPLP0 RPP25 RRM1 RRM2 RRP7A RRP9 RRS1 RSL1D1 RUVBL1 RUVBL2 SAE1 SDHB SERBP1 SERPINE1 SET SF3A3 SF3B4 SF3B5 SF3B6 SFN SFT2D1 SLBP SLC25A3 SLC25A5 SLC43A3 SLIRP SMC3 SMC4 SMS SNF8 SNRNP25 SNRNP40 SNRNP70 SNRPA1 SNRPB SNRPD1 SNRPE SNRPF SNRPG SNX3 SPR SRSF2 SRSF3 SRSF7 SRSF9 SSR3 SSRP1 STIP1 STMN1 STOML2 STRAP SUCLG1 SUPT16H SYNCRIP TAF9 TCP1 TEX30 TFAM THOC7 THRAP3 TIMCC TIMM10 TIMM13 TIMM17A TIMM50 TK1 TM4SF1 TMEM106C TMEM109 TMEM14B TMEM70 TMPO TNFRSF12A TOMM22 TOMM34 TOMM40 TOP2A TPD52L2 TPM3 TPRKB TPX2 TRAP1 TRIAP1 TUBA1B TUBA1C TUBB TUBB4B TUBB6 TUBG1 TUFM TXN TXNL1 TXNL4A TXNRD2 TYMS UAP1 UBE2C UBE2D2 UBE2I UBE2N UBE2S UBE2T UBE2V2 UCHL3 UQCC3 UQCRFS1 UQCRH USP1 UTP11 UTP18 VASP VDAC2 VDAC3 VPS29 VRK1 WBP11 WDR1 WDR43 XRCC5 XRN2 YBX1 YWHAB YWHAH YWHAQ ZNF706 ZWINT

Column: cd-24-0684_supplementary_table_1_suppst1.xlsx-Primary_rep1_AT_purple-names
Genes (488): AAMDC ACADVL ACTG1 ACTG2 ADM AHR AIP AK1 AKAP9 AKR1B1 ANAPC16 ANGPTL4 ANKH ANKRD28 ANTXR1 ANXA11 AOPEP AP3S1 APLP2 APP ARF4 ARFGAP3 ARID5B ARL4C ARL6IP5 ARLN ARPC1B ARRDC3 ATF3 ATP1A1 ATP2B1 ATP6AP2 ATP6V0B ATP6V0E1 ATP6V1F ATP6V1G1 B2M B4GALT5 B4GAT1 BBX BCAM BEX3 BMERB1 BMP4 BNIP3L BRK1 BSG BST2 C12orf57 C1R C1orf122 C5orf15 CALD1 CALU CAMK2D CAMK2N1 CARD16 CARD19 CAT CAV1 CCN5 CCNI CCNL1 CCPG1 CD58 CD59 CD63 CD74 CDC42BPA CDH11 CDK2AP2 CEBPB CERCAM CETN2 CFH CHMP5 CHST15 CIRBP CMIP CNN3 CNPY4 COL18A1 COL1A1 COL7A1 CPD CPE CPQ CRELD1 CRIP2 CST2 CST3 CTHRC1 CTNNB1 CTSA CTSB CTSD CTSS CXCL1 CXCL2 CXCL8 CYB561 CYB5R3 CYBA CYP27A1 CYTH2 DAB2 DAD1 DDAH2 DDIT4 DDX5 DENND2B DEPP1 DNAJA1 DNAJB1 DNAJB9 DNAJC3 DPP7 DSTN DUSP1 DUSP4 DUSP6 DYNC2I1 DYNLL1 DYNLT3 ECE1 ECH1 ECM1 EDIL3 EDNRA EFEMP2 EGR1 EID1 EIF3L EIF4A2 ENG ERGIC3 ETFB ETV1 FADS1 FAM114A1 FAM20C FAM3C FAM53C FBXO32 FCGRT FIBCD1 FIS1 FKBP1A FKBP2 FKBP7 FKBP8 FN1 FOS FOSB FTH1 FTL G6PD GABARAP GABARAPL2 GAS2L1 GBP2 GEM GGT5 GMDS GPX4 GRN GSN GSTK1 GTF2I GUK1 H1-0 H3-3A H3-3B HACD3 HAS2 HBP1 HERPUD1 HES1 HEXA HEXIM1 HIF1A HLA-A HLA-B HLA-C HLA-E HNMT HPCAL1 HSP90B1 HSPA5 HSPA8 HSPB1 HTRA1 ICAM1 ID3 IDS IER2 IER3 IFI16 IFI27 IFI27L2 IFITM2 IFITM3 IFNGR1 IFT43 IGFBP3 IGFBP4 IGFBP7 INTS6 IRF1 IRF2BPL ISCU ISG15 ITFG1 ITGA1 ITGA10 ITGA3 ITGB4 ITM2B JKAMP JUN JUNB JUND KCNN4 KDELR1 KLF10 KLF4 KLRC2 KMT2E KYNU LAMA5 LAMB2 LAMC1 LAMTOR4 LAPTM4A LARP6 LDHA LEPROT LGALS3 LGALS3BP LMNA LOX LTA4H LUM LY6E MAGED1 MAGED2 MANF MARCKS MARCKSL1 MDK MFAP2 MFGE8 MGLL MIDN MKRN1 MLLT11 MLPH MMP14 MMP24OS MORF4L1 MPG MSMP MVP MYDGF MYL6 MYL9 N4BP2L2 NAMPT NARF NBDY NDRG1 NDUFA13 NDUFB2 NFE2L2 NFKBIA NFKBIZ NICOL1 NINJ1 NME3 NNMT NPC2 NREP NRP1 NUCB1 OAZ1 ORAI2 OS9 OSTC P4HA1 P4HB P4HTM PAEP PAIP1 PCDH9 PCMTD1 PDIA3 PDIA4 PDLIM4 PEDS1 PEG10 PFDN5 PGLS PGM2L1 PHLDA1 PHLDA2 PHPT1 PIGT PKIG PKM PLAU PLD3 PLK2 PLPP1 PLXND1 PMAIP1 PMEPA1 PMM1 PNRC1 PON2 PPIB PPP1R15A PRDM1 PRDX2 PRDX5 PRSS23 PSAP PSENEN PSMB8 PSMB9 PSME1 PSME2 PTGES PTGFR PTPRE PXDN RAB11A RAB18 RAB27B RAB31 RABAC1 RAMP1 RBX1 RCN1 RDX REEP3 REXO2 RGCC RHBDD2 RHOB RILP RNF5 RPAIN RPN2 RRAD RSF1 S100A4 S100A6 SARAF SAT1 SAT2 SCAND1 SCG2 SCP2 SCRN2 SDC2 SEC14L2 SEC31A SELENOM SELENOS SEMA3A SEMA3C SERF2 SERINC3 SERPINB6 SERPINE2 SERPINF1 SERPINH1 SERTAD1 SERTAD3 SH3BGRL SH3BP2 SHISA2 SKP1 SLC16A3 SLC25A37 SLC25A6 SLC6A6 SLITRK6 SMDT1 SMIM14 SMIM29 SNAI2 SOCS1 SOCS3 SOD3 SOX4 SPCS2 SPINT2 SPRY1 SRI SRP14 SSBP2 SSPN SSR4 ST13 ST3GAL5 STAT3 STK17A STMP1 STRA6 SUMO2 SVIL SYNGR1 TANK TAPBP TAX1BP1 TAX1BP3 TCEA2 TCEAL9 TCN2 TFAP2C TFPI TGFBI TGFBR2 TGIF1 THBS1 TIMP1 TIMP2 TIMP3 TIPARP TLE3 TM2D1 TM2D3 TM9SF2 TMBIM4 TMED10 TMEM101 TMEM134 TMEM179B TMEM205 TMEM219 TMEM230 TMEM258 TMEM50A TMEM59 TNC TNFRSF21 TNRC6B TPI1 TPM1 TPP1 TPT1 TRADD TRAM1 TRIB1 TRIB2 TSC22D1 TSC22D3 TSPAN9 TSPO TTC3 TUBA1A UBB UBC UBE2D1 UBE2H UBE2L6 UGCG UQCRC1 VAMP2 VGLL4 VKORC1 VPS28 WDR83OS WIPI1 WLS WNT5A WSB1 XBP1 YIF1A YIPF3 YPEL3 YPEL5 ZBTB20 ZFAND5 ZFP36 ZNF428 ZNHIT1

Column: cd-24-0684_supplementary_table_1_suppst1.xlsx-Primary_rep1_AT_orange-names
Genes (227): ADAMTS1 ADM AK4 AKAP12 ANKRD37 ANXA5 ARF1 ARL8B ARLN ARPP19 ATP5MC2 ATP6V1C1 ATP6V1G1 BACH1 BET1 BHLHE40 BNIP3 BNIP3L BTG1 BZW1 C1D CALM2 CAMLG CAPZA2 CCDC85B CCL26 CCNB1IP1 CCNI CD164 CD44 CFL2 CHD2 CHIC2 CITED2 CLDN12 CLEC2B CLK1 CLTA CNBP COMMD6 COPS2 COX7A2L CREBRF CSDE1 CSGALNACT2 CSTB DAD1 DAZAP2 DDIT3 DDIT4 DDX21 DKK1 DNAJB1 DNAJB9 DR1 EEF1A1 EEF2 EIF1 EIF1B EIF2A EIF3D EIF3E EIF3F EIF3L EIF3M EIF4A2 ENO1 ENO2 ERO1A ERRFI1 FAM13A FAM162A FAM3C FAU FGFR1OP2 FNIP1 FOSL1 FRMD6 FTH1 FTL GADD45B GAPDH GBE1 GNAI3 GNL3 GOLT1B H1-2 H2AC6 HCFC1R1 HDIP1 HERPUD1 HILPDA HK2 HNRNPC HSP90AA1 HSPA1B HSPA5 HSPA6 HSPB1 HSPH1 INSIG2 IRS2 KHDC4 KLF3 KLF5 KRT10 LAMTOR3 LAMTOR5 LAPTM4A LDHA MAP1LC3B MAP3K7CL MCRIP2 MEAF6 MED10 MORF4L1 MT1E MT1X MTHFD2 MYC MYL12A NACA NAMPT NDRG1 NKTR NMD3 NOP53 NUS1 OAZ1 OPTN OSER1 P4HA1 PABPC1 PAPOLA PCID2 PDK1 PERP PFDN5 PGK1 PLAAT3 PLEKHF2 PLIN2 PLOD2 PNISR POLR1D PPP1R15A PPP1R2 PRELID3B PTP4A1 PTPRK RABGGTB RACK1 RALA RBM39 RBPJ RGCC RHEB RIOK3 RND3 RNH1 RNMT RPLP1 RPLP2 RPSA RRAGC RSL1D1 RSL24D1 RSRC2 RSRP1 RUNX1 RWDD1 S100A10 SAT2 SBDS SDCBP SEC61G SELENOS SERINC1 SERP1 SF3B6 SINHCAF SLC25A36 SLC2A1 SLC2A3 SLC38A2 SLC3A2 SMIM26 SNAPC1 SNU13 SQSTM1 STX3 SYF2 TAF1D TAF7 TAF9 TERF2IP TMEM59 TMEM68 TMSB4X TOMM20 TPBG TPD52 TPI1 TPT1 TRAM1 TRMT112 UAP1 UBA52 UBE2D1 UBE2D3 UBE2E2 UBR4 UBXN1 UFM1 UPP1 UQCRB VAMP2 VAPA VDAC2 VIM WDR33 WDR45B WTAP XBP1 ZFAND2A ZNF581 ZNF622

Column: cd-24-0684_supplementary_table_1_suppst1.xlsx-Primary_rep2_AT_yellow-names
Genes (492): ACADM ACAT1 ACOT7 ACTB ACTL6A ACTR3 ADAM9 ADK AHCY AK2 ALG8 ANAPC11 ANP32B ANP32E ANXA1 ANXA2 ANXA5 AP1M2 AP1S2 AP2S1 API5 APOC1 ARF4 ARHGDIB ARL2 ARL6IP6 ARPC1B ARPC2 ARPC3 ARPC4 ARPC5 ASPH ATOX1 ATP5F1A ATP5F1B ATP5F1E ATP5MC1 ATP5MC3 ATP5ME ATP5MF ATP5MG ATP5MJ ATP5MK ATP5PB ATP5PD ATP5PF ATP6AP2 ATP6V0B AXL B2M BANF1 BCAP29 BCAP31 BIRC5 BMAL2 BOLA3 BZW1 C12orf75 C19orf33 C1QBP CACYBP CALM1 CALM3 CALU CAPG CAPN2 CAPZA1 CAPZA2 CCNC CCT4 CCT7 CCT8 CD320 CD59 CD68 CD9 CD99 CDC42 CDC50A CENPH CENPK CENPN CENPW CENPX CETN3 CFL1 CHCHD10 CHCHD2 CHMP5 CIAO2B CISD1 CKS1B CLIC4 CMPK1 CNIH1 CNIH4 CNN3 COMMD4 COMMD6 COPS8 COPS9 COTL1 COX17 COX4I1 COX5A COX5B COX6A1 COX6B1 COX6C COX7A2 COX7A2L COX7B COX7C COX8A COXFA4 CSDE1 CSTB CTNNAL1 CYB5R3 CYCS DAD1 DAP DBI DDAH1 DDOST DDT DECR1 DGUOK DLD DNAJC8 DPM3 DSTN DUT DYNLT3 EEF1B2 EEF1D EGFL7 EIF3E EIF3H EIF3K EIF4G2 EIF5A ELOB ELOC EMC4 ENO1 ENSA ENY2 ERGIC2 ERH ESM1 ETFA FABP4 FABP5 FAU FKBP1A FXYD5 GCSH GDI2 GGH GHITM GLO1 GLRX3 GLUD1 GMFG GPAA1 GSTP1 GTF2H5 GTF3C6 H2AZ1 H2AZ2 HAT1 HDAC2 HIGD1A HINT1 HMGA1 HMGB1 HMGN1 HMGN2 HNRNPA1 HNRNPA2B1 HNRNPC HPRT1 HSBP1 HSD17B12 HSP90AB1 HSPB1 HSPD1 HSPE1 IFITM3 IFT25 IL32 ITGAE ITGB1 ITGB3BP ITM2C KISS1 KRABD1 LAMP2 LAMTOR5 LAPTM4A LAPTM5 LARP6 LCP1 LDHB LGALS1 LSM3 LSM4 LSM5 LSM7 LY6E LYPLA1 MAD2L1 MAGOH MAP3K7CL MCFD2 MDH1 MDH2 MGST1 MGST3 MICOS10 MIF MMP1 MSN MT1E MT2A MTCH2 MTLN MYCBP MYDGF MYL12A MYL12B MYL6 MZT1 MZT2A NAA20 NAA38 NACA NAE1 NDUFA1 NDUFA11 NDUFA13 NDUFA3 NDUFA5 NDUFA6 NDUFA7 NDUFAB1 NDUFAF3 NDUFAF8 NDUFB1 NDUFB11 NDUFB2 NDUFB3 NDUFB4 NDUFB5 NDUFB6 NDUFB8 NDUFB9 NDUFC1 NDUFC2 NDUFS5 NEDD8 NHP2 NIT2 NME1 NOP10 NPM1 NUCB2 NUTF2 OAZ1 ORC3 OST4 OSTC OSTM1 PAICS PAIP2 PARK7 PBK PCBD1 PCLAF PCNP PDAP1 PDCD5 PDIA3 PDIA6 PEA15 PEBP1 PERP PET100 PFDN2 PFDN4 PFDN5 PFN1 PFN2 PGAM1 PGK1 PGRMC1 PHB1 PHLDA2 PIGK PKM PLAUR PLP2 PLS3 POLE4 POLR2F POLR2K POLR2L POMP PPA1 PPDPF PPIA PPIB PPIH PPT1 PRDX1 PRDX2 PRDX3 PRDX4 PRDX5 PRDX6 PRKAR1A PRMT1 PROCR PRSS3 PRTFDC1 PSAT1 PSMA1 PSMA2 PSMA4 PSMA7 PSMB1 PSMB2 PSMB3 PSMB6 PSMB7 PSMD2 PSMD8 PTGES3 PTTG1 QSOX1 RAN RANBP1 RBM3 RBM8A RBX1 RCN2 RHOA RNF181 ROMO1 RPA3 RPIA RPLP0 RPLP1 RPLP2 RPN2 RPSA RRM1 RRM2 RTN3 RUVBL1 S100A10 S100A11 S100A4 S100A6 SAE1 SAR1A SBDS SCOC SCP2 SDCBP SDHB SDHC SDHD SEC22B SEC61B SEC61G SELENOF SELENOH SELENOK SELENOT SELENOW SEM1 SEPTIN7 SERF2 SERPINE1 SF3B6 SFT2D1 SH3BGRL SH3BGRL3 SKA2 SKP1 SLC25A3 SLC25A5 SLCO1B3 SLIRP SMIM30 SMS SNRNP25 SNRPB2 SNRPC SNRPD2 SNRPD3 SNRPE SNRPF SNRPG SNU13 SNX3 SOD1 SPANXB1 SPCS1 SPCS2 SPCS3 SRGN SRP14 SRP9 SSBP1 SSR3 STMN1 STMP1 SUB1 SUMO1 SUMO3 SVIP TAGLN2 TAGLN3 TALDO1 TATDN1 TBCA TBCB TCEA1 TFPI TFPI2 TK1 TMA7 TMBIM6 TMED2 TMEM106C TMEM123 TMEM126B TMEM147 TMEM14A TMEM14B TMEM230 TMEM256 TMEM258 TMEM59 TMSB10 TMSB4X TMX1 TOMM22 TOMM34 TOMM5 TOMM7 TPD52 TPI1 TPM3 TPM4 TRAP1 TRAPPC1 TRMT112 TSLIG1 TSPO TUBA1B TUBB TXN TXNDC17 TYMS UBA52 UBE2N UBE2V2 UBL5 UCHL3 UQCR10 UQCR11 UQCRB UQCRH UQCRQ VAMP8 VBP1 VDAC1 VPS29 WDR83OS XRCC6 XTBD1 YBX1 YWHAE YWHAQ ZFAND1 ZMPSTE24 ZWILCH ZWINT

Column: cd-24-0684_supplementary_table_1_suppst1.xlsx-Primary_rep2_AT_amber-names
Genes (176): ACADVL ADAMTS6 AGRN AHNAK ANGPTL4 ANKRD28 APLP2 ARFGAP1 ARID1B ATF4 ATM ATP2A2 CCDC14 CCNL1 CEBPB CHD4 CLSTN1 COL13A1 COL18A1 COL4A2 COL5A1 COL6A1 COL6A2 COL7A1 CTSD DCBLD2 DDX17 DDX5 DNAJC5 DST DUS1L DUSP6 DVL1 ECE1 EFHC1 EGR1 EHBP1L1 EIF4G1 ENG EPM2AIP1 ETS1 FASN FLNA FLNB FN1 FOS FOSB FOXK1 FRMD4A FUS FZD8 GNAS GRN H1-10 H6PD HERC4 HES1 HLA-A HMGA2 HNRNPH1 HSP90B1 HSPA1B HSPA5 HSPH1 IER3 IER5L IGF2BP2 IGF2R IGFBP4 INTS6 ITGA10 ITGA3 ITGB1 ITPRIPL2 JMJD1C JUN JUNB JUND KLF6 LAMA5 LAMB2 LAMC1 LDLR LENG8 LGALS3BP LPIN1 LTBP3 LTBP4 LUC7L3 MACF1 MAGI1 MAP4K4 MARCKS MCL1 MDM4 MIDN MMP14 MMP9 MRC2 MYH9 MYO9B N4BP2L2 NAT9 NELFB NFE2L1 NIBAN2 NKTR NPTN NRP1 NT5DC2 NUMA1 ODF2L OGA OGT P4HB PAEP PCNX4 PHC2 PIEZO1 PKN1 PLEC PLXNA1 PLXND1 PMEPA1 PNISR PODXL PPP1R9B PRKCSH PSAP PTK7 PTPRG PYGB RALGDS RBM26 RBM39 RICTOR RNF213 SAT1 SBF2 SCD SEMA7A SH3BP2 SLC16A3 SLC20A1 SLC25A37 SLC38A2 SLC4A7 SLC5A3 SNRNP200 SON SORBS2 SOX4 SOX9 SPG7 SREBF1 SRSF2 STX16 SYMPK SYNJ2 TFPI TIMP2 TMEM132A TMEM158 TMEM259 TPT1 TRIM28 TRIML2 TRIO UBC USP22 VCL VMP1 WDR6 ZMYM2 ZMYM3 ZNF281

Column: cd-24-0684_supplementary_table_1_suppst1.xlsx-Primary_rep2_AT_blue-names
Genes (498): ACAT2 ACOT9 ACP1 ACTB ACTG2 ACTN1 ACTR3 ADISSP ADRM1 AGPAT2 AKAP12 ANLN ANP32B ANP32E ANXA2 AP1S1 AP2S1 ARF1 ARHGAP29 ARHGDIA ARHGDIB ARPC1A ARPC1B ARPC2 ARPC5 ARPC5L ATP1B3 ATP5F1A ATP5F1B ATP5MC1 ATP5MC3 ATP5MG ATP5PB AUP1 AURKA AURKAIP1 AURKB AXL BANF1 BCL2L1 BCL2L12 BCL7C BIRC5 BOLA3 BOP1 BRIX1 BUB3 C11orf58 C12orf75 C1QBP CACYBP CALM1 CALM2 CALM3 CAP1 CAPG CAPZA1 CAVIN1 CAVIN3 CCDC34 CCN1 CCN2 CCNB1 CCNB2 CCND1 CCT2 CCT3 CCT4 CCT5 CCT6A CCT7 CCT8 CD68 CDC123 CDC20 CDCA3 CDCA4 CDK1 CDK4 CDKN3 CENPF CENPK CENPN CENPU CENPW CENPX CEP15 CEP55 CFL1 CHCHD2 CHCHD3 CHORDC1 CISD2 CKAP2 CKS1B CKS2 CLIC1 CLSPN CLTA CMAS CNBP CNIH4 CNN3 COPS3 COPS6 COTL1 COX5A COX7A2 COX8A CSE1L CTNNAL1 CXCL2 CXCL3 CXCL8 CYC1 CYCS CYRIB DAP DBI DCUN1D5 DDX21 DDX39A DDX46 DEK DENR DEPDC1 DERL2 DKC1 DKK1 DNAJC9 DNMT1 DNTTIP2 DTD1 DTYMK DUT DYNC2I2 EBNA1BP2 ECI2 EEF1B2 EEF1E1 EI24 EIF1AX EIF2S1 EIF2S2 EIF3I EIF3J EIF3M EIF4A1 EIF4A3 EIF4E EIF4H EIF5A ELOC EMC6 ERH ESAM EXOSC3 EXOSC8 EZR FABP4 FABP5 FBL FDPS FEN1 FEZ2 FKBP1A FOSL1 FUCA2 G3BP1 GADD45A GGH GMNN GNL3 GPAA1 GPN1 GSTO1 GSTP1 GTF2A2 GTF3C6 GTPBP4 GTSE1 H2AX H2AZ1 H2AZ2 H3-3B H4C3 HDAC2 HELLS HIGD1A HINT1 HMGA1 HMGB1 HMGB2 HMGN1 HMGN2 HNRNPA0 HNRNPA1 HNRNPA2B1 HNRNPAB HNRNPD HNRNPDL HNRNPF HNRNPH3 HNRNPM HNRNPR HSP90AA1 HSP90AB1 HSPA8 HSPA9 HSPD1 HSPE1 IDI1 IFRD2 ILF2 ILK ITGAE ITGB1BP1 JPT1 KHDRBS1 KIF20B KIF22 KIF23 KIF5B KPNA2 KPNB1 KRT18 LAMTOR1 LDHB LRRC59 LSM3 LSM4 LSM5 LSM6 LYAR LYPLA1 MAD2L1 MAPRE1 MCM3 MCM4 MCM7 MDH1 MDH2 MELK MICOS10 MKI67 MMADHC MSN MT2A MTCH1 MTCH2 MYO10 MZT1 MZT2B NAA20 NASP NCOR1 NDUFAB1 NHERF2 NHP2 NME1 NOL7 NOP10 NOP56 NPM1 NUCLEOLIN NUDC NUF2 NUSAP1 NXT1 OCIAD2 ODC1 PA2G4 PABPC1 PARK7 PARP1 PBK PCBD1 PCLAF PCMT1 PCNA PDAP1 PDCD2 PDCD5 PDHA1 PDIA6 PFN1 PGAM1 PHB1 PHF19 PHF5A PIH1D1 PLAUR PLEK2 PLK1 PLP2 PNP POLD2 POLE3 POLE4 POLR3K POMP POP7 PPA1 PPM1G PPP1CA PPP1CC PPP2CA PRC1 PRDX3 PRDX4 PRELID1 PRELID3B PRKDC PRMT1 PRSS23 PRSS3 PSMA1 PSMA2 PSMA3 PSMA4 PSMA5 PSMA7 PSMB1 PSMB2 PSMB5 PSMB6 PSMB7 PSMC1 PSMC2 PSMC3 PSMC4 PSMC5 PSMD1 PSMD11 PSMD12 PSMD14 PSMD2 PSMD6 PSMD7 PSMD8 PSME3 PSMG1 PTGES3 PTMA PTS PTTG1 PUF60 PYURF RAB5C RAB5IF RAD23A RAD23B RAE1 RALY RAN RANBP1 RAP1B RBBP7 RBM3 RBM8A RBMX RGS10 RHEB RNPS1 RPA1 RPA3 RPIA RRM1 RRM2 RRP7A RSL1D1 RTN4 RUVBL2 S100A16 SAE1 SBDS SDF2L1 SDHD SEC11A SELENOT SEPTIN11 SERBP1 SERPINE1 SET SF3A3 SF3B2 SF3B6 SFN SFT2D1 SIGMAR1 SKA2 SLBP SLC1A5 SLC25A11 SLC25A5 SLC43A3 SLIRP SMC2 SMC3 SMC4 SMS SNF8 SNRNP40 SNRNP70 SNRPA1 SNRPB SNRPD1 SNRPE SNRPG SPHK1 SRI SRP9 SRPK1 SRSF2 SRSF3 SRSF7 SRSF9 SSBP1 SSR3 SSRP1 STIP1 STMN1 STOML2 STRAP SUCLG1 SUPT16H SVIP SYNCRIP TALDO1 TCEA1 TCP1 TEX30 TFAM TFDP1 THRAP3 TIMCC TIMM10 TK1 TM4SF1 TMED2 TMEM106C TMEM109 TMEM11 TMEM14B TMPO TMX1 TMX2 TNFRSF12A TOMM34 TOMM40 TOP2A TPD52L2 TPM3 TPM4 TPRKB TPX2 TUBA1B TUBA1C TUBB TUBB4B TUBB6 TUBG1 TUFM TXN TXNDC17 TXNL1 TYMS UBE2C UBE2D2 UBE2I UBE2N UBE2S UBE2T UBE2V2 UCHL3 UFD1 UHRF1 UQCRFS1 USP1 UTP11 VAMP8 VASP VCP VDAC2 VPS25 VPS29 WDR1 XRCC5 XRCC6 XRN2 YBX1 YEATS4 YWHAB YWHAH YWHAQ ZDHHC12 ZNF706 ZWINT

Column: cd-24-0684_supplementary_table_1_suppst1.xlsx-Primary_rep2_AT_purple-names
Genes (366): ACTG1 ADM AHR AK1 AKR1B1 ANAPC16 ANKH ANKRD28 ANTXR1 ANXA11 AOPEP ARID5B ARL4A ARL4C ARL6IP5 ARLN ARRDC3 ATF3 ATF4 ATP2B1 ATP5F1C ATP6V0E1 ATP6V1G1 B2M B4GALT5 B4GAT1 BAD BBX BCL3 BEX3 BIN1 BMERB1 BMP4 BNIP3L BSG BST2 BTG1 C11orf96 C12orf57 C1R CALD1 CARD19 CAT CCDC85B CCNI CCNL1 CCPG1 CD58 CD63 CDH11 CEBPB CHMP1B CHST15 CIRBP CKB CLEC2B CMIP COL18A1 COL6A1 COL6A2 COMMD6 CPD CPE CRIP2 CST2 CST3 CTNNB1 CTSA CTSB CTSD CXCL1 CXCL2 CXCL8 CYB561 CYBA DAD1 DAZAP2 DDAH2 DDIT4 DDX5 DECR1 DENND2B DEPP1 DNAJA1 DNAJB1 DNAJB9 DNAJC15 DNAJC3 DPP7 DST DSTN DUSP1 DUSP4 DUSP6 DYNC2I1 DYNLL1 ECE1 ECH1 EDIL3 EDNRA EEF1A1 EFEMP2 EGR1 EIF1 ELOB ERRFI1 ETFB ETV1 FAM114A1 FAM20C FAM3C FAM53C FBXO32 FCGRT FKBP2 FKBP7 FKBP8 FN1 FOS FOSB FOXP1 FTH1 GABARAP GABARAPL2 GAPDH GAS2L1 GBP2 GEM GGT5 GPX4 GRINA GRN GSTK1 GTF2I H1-0 H3-3A HAS2 HBP1 HERPUD1 HES1 HEXIM1 HIF1A HIGD2A HLA-A HLA-B HLA-C HLA-E HNMT HPCAL1 HTRA1 ID1 ID3 IDS IER2 IER3 IFI16 IFI27 IFITM2 IFITM3 IGFBP3 IGFBP4 IGFBP7 INTS6 IRF1 IRF2BPL ISCU ISG15 ITGA1 ITGA10 ITGB4 ITM2B JUN JUNB JUND KDELR1 KLF10 KLF4 KLRC2 KYNU LAMA5 LAMB2 LAMC1 LAMTOR4 LAPTM4A LDHA LEPROT LGALS3 LGALS3BP LMNA LOX LTA4H LTBP3 LY6E MAGED2 MARCKS MARCKSL1 MDK MFAP2 MFGE8 MIDN MLPH MMP24OS MORF4L1 MPG MVP MYADM MYH9 MYL6B MYL9 N4BP2L2 NAMPT NARF NDRG1 NDUFA12 NDUFA13 NDUFB10 NDUFS8 NECTIN2 NET1 NFE2L2 NFKBIA NFKBIZ NICOL1 NINJ1 NME3 NNMT NOP53 NPC2 NR2F1 NREP NRP1 OCEL1 ODF2L ORAI2 OS9 PDLIM4 PEG10 PGLS PGM2L1 PHF20L1 PHLDA1 PHPT1 PKIG PLD3 PLXND1 PMAIP1 PMEPA1 PNRC1 PON2 PRDX2 PSAP PSENEN PSME1 PTGES PTMS PTPRE RAB27B RAB31 RABAC1 RBPJ RCN1 REEP3 RHBDD2 RHOB RHOBTB3 RNF181 RNF5 RRAD RSRP1 S100A4 SARAF SAT1 SATB1 SCAND1 SCP2 SCRN2 SDC2 SEC31A SELENOM SEMA3C SERINC3 SERPINB6 SERPINE2 SERPINF1 SERTAD1 SERTAD3 SH3BGRL SH3BP2 SKP1 SLC16A3 SLC20A1 SLC25A37 SLC2A3 SLC6A6 SMDT1 SMIM14 SNAI2 SOCS3 SOD3 SOX4 SPRY1 SPSB3 SQSTM1 SSBP2 SSPN SSR4 STUB1 SVIL SYNGR1 TAPBP TCEA2 TCEAL9 TCF25 TFAP2C TGFBI TGFBR2 TGIF1 TGM2 TIMP1 TIMP2 TIMP3 TLE3 TMEM101 TMEM134 TMEM179B TMEM205 TMEM219 TMEM59 TMSB4X TNFRSF1A TNFRSF21 TNRC6B TPI1 TPP1 TPT1 TRADD TRIB2 TSC22D1 TSC22D3 TSPO TTC3 TUBA1A TXNIP UBB UBC UBE2H UBE2L6 UGCG VAMP2 VAT1 VEZT VGLL4 VPS28 WIPI1 WSB1 XBP1 YBX3 YPEL3 ZBTB20 ZCCHC24 ZFAND5 ZFP36 ZFP36L1 ZMIZ1 ZNF428 ZNHIT1

Column: cd-24-0684_supplementary_table_1_suppst1.xlsx-Primary_rep2_AT_orange-names
Genes (264): ABL2 ADAMTS1 ADM AK4 AKAP12 ARF1 ARHGAP29 ARLN ARPP19 ATP5MC2 ATP5MJ ATP6V0E1 ATP6V1C1 ATP6V1G1 AUP1 AVPI1 BAG1 BET1 BHLHE40 BNIP3 BNIP3L BTF3 BTG1 C1D CA9 CALM2 CAMLG CAPZA2 CCDC59 CCDC85B CCL26 CCN1 CCN2 CCNB1IP1 CCNI CD164 CHIC2 CHMP2B CITED2 CLEC2B CLTA CNBP CNIH1 COMMD6 COPS2 COPZ1 COX7C CSDE1 CSGALNACT2 CSTB DAD1 DAZAP2 DDIT3 DDIT4 DDX21 DKK1 DNAJB1 DNAJB6 DNAJB9 EEF1A1 EEF2 EIF1 EIF1B EIF2A EIF3D EIF3E EIF3F EIF3H EIF3L EIF3M EIF4A2 ENO2 ERO1A ERRFI1 FAM162A FAM3C FAU FBL FGFR1OP2 FLCN FOSL1 FRMD6 FTH1 FTL GADD45B GAPDH GBE1 GDI2 GNL3 GOLT1B GPX4 H1-2 H3-3B HCFC1R1 HDIP1 HERPUD1 HK2 HNRNPC HNRNPF HSP90AA1 HSPA1B HSPA6 HSPB1 HSPH1 IGFBP3 IMP3 INSIG2 IRS2 KHDC4 KLF3 KRT10 LAMTOR3 LAMTOR5 LDHA LLPH LTAP1 MAFF MAP1LC3B MAP3K7CL MARCHF5 MEAF6 MED10 METTL26 MIF MKRN1 MORF4L1 MT1X MYC NACA NCBP2AS2 NDRG1 NMD3 NOP53 NPC2 NXT1 ODC1 OPTN OSER1 P4HA1 PABPC1 PAPOLA PCBP2 PEX2 PFDN2 PFDN4 PFDN5 PGK1 PHLDA1 PLAAT3 PLEKHB2 PLIN2 PLK2 PLOD2 PMAIP1 PMP22 PNO1 POLR1D POLR2A PPP1R15A PPP1R2 PRELID3B PTMA PTP4A1 PTPRK RAB1A RAB7A RABGGTB RACK1 RALA RAMAC RAP1B RASAL2 RBM39 RBM7 RGCC RHEB RIOK3 RND3 RNF11 RNMT RNPS1 RPLP0 RPLP1 RPLP2 RPSA RRAS2 RSL1D1 RSL24D1 RSRC2 RWDD1 S100A10 SAP18 SAT2 SBDS SDCBP SEC61G SELENOS SERP1 SET SF3B5 SINHCAF SLC25A6 SLC2A1 SLC2A3 SLC38A1 SLC38A2 SLC3A2 SMIM15 SMIM26 SNAPC1 SNU13 SNX3 SQSTM1 SRRM1 STRAP STX3 SUMO2 SYF2 SYPL1 TAF1D TAF7 TAF9 TERF2IP TLE1 TM4SF1 TMEM11 TMEM258 TMEM59 TMEM68 TNFRSF12A TOMM20 TOMM7 TPBG TPD52 TPI1 TRAM1 TRIAP1 TVP23B UAP1 UBA52 UBE2D1 UBE2D2 UBE2D3 UBE2E2 UBE2G1 UBE2W UBQLN1 UBR4 UBXN1 UPP1 UQCRB VAMP2 VAPA VDAC2 VIM WDR43 WDR45B WTAP XBP1 ZFAND1 ZFAND2A ZFP36L1 ZNF581 ZNF622
